Paper: PMC8578574
Gene lists read by software from the paper's tables and supplementary files (Rummagene). Names were converted to human gene symbols, whatever the organism studied; row order is not kept.

Column: 41598_2021_1144_MOESM3_ESM.xlsx-ROH_FST_GENE_LIST_venn-Unnamed_2
Caption: with 412 genes previously identified in these breeds using runs of homozygosity17 (Supplementary Table **S2**)  Supplementary Information 3
Genes (336): MIS12, DUSP12, SCIMP, RXFP2, SLC16A13, KIF1C, SH2D1B, ZNF341, KDM6B, EFNB3, ALOX12B, NOS1AP, VPS39, CBFA2T2, ADARB2, DHX33, GALNT7, CCT2, PPOX, SLC15A3, RIC8B, EPB42, CD6, HIPK1, VAMP2, ULK3, PDS5B, CHMP4B, LRRC57, PLD2, ITLN2, BCL6B, MAGI3, CEP250, BRCA2, C1QBP, ASIP, RFX4, ALOXE3, SLC16A7, CSK, GP1BA, MTERF2, YEATS4, ISLR, CYB5D1, MINK1, NIT1, B4GALT3, PEAK1, FCER1G, ACAP1, NECTIN4, NUAK1, CLDN7, F11R, ALOX15B, NAA38, TNK1, MYH7B, SPEM1, NLRP1, POLR2A, SCAMP5, N4BP2L2, CTC1, FCGR3A, FCRLB, UFC1, TTBK2, CTDNEP1, STARD13, SIN3A, PSMB6, SDHC, LYZ, KL, PITRM1, DVL2, ALOX12, PLSCR3, CRY1, USF1, ADAMTS8, EIF2S2, CD244, RGR, PFKP, DEDD, IMP3, PLA2G4D, CCDC86, ADAMTS15, ATF6, AP4B1, CXCL16, PCP4L1, UHMK1, CPLX3, ALOX15, APOA2, ELP5, GALNTL6, ZAR1L, BEST3, YBX2, TMEM95, NR1I3, EIF6, COX5A, ASGR2, CD5, ZMYND15, LRIT2, TNFSF13, TP53, WRAP53, FAM124B, SNUPN, EDC3, E2F1, RNF167, FCGR2A, VPS37C, SERPINB2, MMP24, CNTROB, CAPN3, GLTPD2, OLFML2B, CTTNBP2NL, FCGR2B, TRAPPC1, DOCK10, PER1, GRID1, SNX19, HAND2, HSPH1, ABTB3, SACK1C, ASAP1, PTPN9, UQCC1, EIF5A, SENP3, SCG2, CLK3, SNAP23, TMEM109, RALY, CDAN1, FRY, SLC16A1, PXMP4, NEURL4, SPAG7, SOX15, TMEM263, DCLRE1B, SLC25A11, TM4SF5, KLF6, CCSER2, GSS, N4BP2L1, ARRB2, SCAMP2, COMMD4, STARD9, CIMAP1C, CFAP126, SLC35E3, FRS2, GABARAP, PCDH18, PROCR, GANC, PFDN2, PHTF1, KCNAB3, USP21, CYP11A1, MPZ, KCTD11, LRIG2, TNFSF12, DNAH2, CUL3, UBL7, MS4A10, CAMTA2, SERPINB10, CKAP4, NDUFS2, EIF4A1, FGF11, FXR2, CHRNE, DDR2, GDF5, RABEP1, PPCDC, ADAMTS4, TRPC4AP, PTPN22, TMEM132A, ARHGAP30, RPP25, TP53INP2, ZBTB44, MDM2, ST7L, NECAB3, ENO3, SLC35G6, ZNF232, NCOA6, CPM, LRIT1, ZBTB4, WNT2B, GUCY2D, SPAG4, PFAS, NUP88, MPDU1, NLGN2, FAM219B, PLA2G4E, PRPF19, CCDC33, SERPINB8, MS4A8, HES7, ACADVL, LMAN1L, MOV10, TMEM88, INCA1, AP1S3, RSBN1, GHITM, CD68, PPM1J, CAPZA1, KLHDC9, ASGR1, TMEM256, KCND3, MAN2C1, PELP1, CSPG4, STRA6, TOMM40L, TCP11L2, NEIL1, ACSS2, TSTD1, CNOT2, RAB3IP, OLFML3, KCNMB4, PIGU, UBR1, CHRNB1, WDFY1, RNASEK, GPS2, MS4A15, FST, BORCS6, VMO1, BCL2L15, SAT2, MPI, SCRG1, TMEM107, LRRC10, CPSF6, MED11, TAFA3, SLC7A11, DYNLRB1, CCNDBP1, MS4A18, TMEM87A, TMEM62, HMGB2, CNTNAP5, DERL2, TMEM102, PLA2G4F, HMG20A, EDEM2, CLEC10A, POLR3B, RHOC, ATP1B2, CYP1A2, SHBG, SAP30, SYT4, ACTL10, CDH7, RPAIN, CDHR1, HAUS2, AURKB, SEMA7A, AHCY, PFN1, CHD3, MYRFL, LINGO1, FCRLA, ARID3B, MRPL44, GGT7, SLC16A11, PTGDR2, CYP1A1, NUP107, SLC2A4, SERPINE2, UAP1, ITCH, SNX33, DLG4, PHF23, ZFP3, ERGIC3, HSPA6, CPNE1, MAP1LC3A, ZNF106
